Paper: PMC10912556
Source: Rummagene, which extracts columns of genes from supplementary tables. Genes are given as human symbols even where the study used another organism, and not in the table's order.

Column: Table_1.docx-0-Target
Genes (21): CCR7, CD14, CD163, CD274, CD33, CD4, CD80, CD83, CD86, CD8A, CLEC4C, FUT4, ICOS, IDO1, IL3RA, LAG3, NCAM1, PTPRC, THBD, TIGIT, TNFRSF4
